Paper: PMC11752802
Source: Rummagene, which extracts columns of genes from supplementary tables. Genes are given as human symbols even where the study used another organism, and not in the table's order.

Column: 12916_2025_3856_MOESM1_ESM.docx-4-Gene_symbol
Genes (307): ACAP2 ACP1 ACP5 ADAM12 ADAM8 ADAMDEC1 AIM2 AKIRIN2 ANKRD22 ANLN AOAH APOL1 APOL6 ARHGAP11A ARHGAP9 ASF1B ASPM ATAD2 ATG3 ATP11B BCL2A1 BIN2 BIRC3 BMAL2 BRIP1 BUB1B C9orf40 CALHM6 CCL18 CCL19 CCL20 CCL5 CCNA2 CCNB1 CCNE2 CCNYL1 CCR5 CD2 CD274 CD28 CD3D CD48 CD58 CD69 CD83 CD8A CD96 CDC20 CDC42SE2 CDC7 CDCA2 CDK1 CDK5R1 CDKN3 CENPE CENPF CENPK CFB CH25H CHAC2 CHN1 CIMAP1B CKS2 CMPK2 COL4A4 COMMD8 CORO1A COTL1 COXFA4L3 CSF2RA CSF2RB CSK CST7 CTSC CXCL10 CXCL11 CXCL13 CXCL9 CXCR4 CXCR6 CYB5R4 DCAF17 DDIAS DDX21 DDX60 DDX60L DHRS9 DLGAP5 DNASE1L3 DOK3 DR1 DTX3L E2F8 EEF1E1 ELOVL6 EML6 EPSTI1 EVI2A FAABTP FABP5 FANCI FEN1 FMO1 GBP1 GBP4 GINS1 GINS2 GJA3 GPR171 GPR18 GPR183 GPR65 GPR84 GZMA GZMB GZMK HELLS HERC5 HERC6 HMMR HS3ST3A1 HTR3A HYLS1 ICOS IDO1 IFI16 IFI27 IFI44 IFI44L IFI6 IFIH1 IFIT1 IFIT3 IGFBP3 IGFL1 IGSF6 IL10RA IL12RB1 IL15RA IL24 IL2RG IL7R IRAK3 IRF8 ISG15 ISG20 ITGA4 ITK KBTBD8 KIF11 KIF15 KIF18A KIF18B KIF21B KIF23 KIF2C KLHDC7B KLRB1 KPNA3 KYNU LAIR2 LAMP3 LAP3 LCK LCP1 LCP2 LGALS2 LILRB2 LIPG LPIN2 LRP8 LRR1 LYN LYSMD2 MAD2L1 MAP3K8 MAP4K1 MCM10 MCOLN2 MELK METTL8 MINPP1 MIX23 MKI67 MLIP MMP9 MREG MS4A7 MX1 MX2 NABP1 NCAPG NCAPG2 NDC1 NDC80 NEK2 NIBAN3 NLRC3 NME8 NMI NUP37 NUP50 NUSAP1 OAS1 OAS2 OAS3 OIP5 OSBPL3 OSMR P2RY13 P2RY8 PARP14 PARP8 PARPBP PARVG PBK PCLAF PIK3R5 PIM1 PLAC8 PLEK PLEKHF2 PLK4 PLSCR1 PMAIP1 POLE2 POLQ PRAG1 PRC1 PRDM1 PRIM1 PRKCQ PRMT6 PSMB10 PSMB9 PTPN22 RAB27A RAC2 RALGPS2 RASAL3 RASGEF1B RASGRP1 RGS1 RMI2 RPP40 RRM2 RSAD2 RTP4 RUBCNL S100A8 S100P SAMD9 SAMD9L SAMSN1 SASH3 SELENOI SELL SERPINA1 SERPINB9 SLAMF7 SLAMF8 SLC16A6 SLC26A4 SMC4 SMPD3 SNX10 SNX20 SP110 SPC24 SPOCK2 SRGN ST6GALNAC1 ST8SIA4 STARD4 STAT1 STK17A STX11 TAP1 TAP2 TDO2 TFDP1 TFEC TGM1 TIFAB TIMELESS TNF TNFRSF21 TOP2A TPX2 TRAF3IP3 TRIM14 TRIM22 TYMS UBE2L6 UBE2T UBXN8 UGCG UHRF1 WAS WDFY4 WDHD1 WDR53 XAF1 ZC3H12D ZCCHC10 ZNF557 ZWINT

Column: 12916_2025_3856_MOESM1_ESM.docx-5-Gene_symbol
Genes (149): AACS ACACB ACKR4 ACTG2 ADHFE1 ADRB1 AGAP9 AGPAT1 AQP5 ARHGEF28 ARHGEF40 ATP13A5 ATP6V0E2 BACE2 BPY2 C1orf115 C3orf18 CABLES1 CAMK2N1 CCDC149 CDH19 CHDH CHID1 CHRM3 CIDEA CMTM4 CMYA5 COL16A1 COL21A1 COPZ2 COX7A1 CPQ CREB3L4 CTDSPL CYP4B1 DDIT4L DDX59 DLG2 DMTN ECHDC2 EDAR EFEMP2 EMP1 ENPP1 ENTREP1 EPB41L4B ETFB FAHD2A FAM107A FIS1 GABARAPL1 GDPD5 GPC1 GPC6 GPRASP1 GPRC5A GPX4 GSTO2 HGD HRCT1 HSD11B2 HSPB2 HYI INHBB INSR IRX1 ISM1 ITGB5 KCNK5 KCNMA1 KDELR1 KLK1 KRT15 KRT7 LGR6 MAGEH1 MAGI1 MAN1B1 MAN2A2 MAP1B MCOLN3 MLF1 MLPH MLXIP MTURN MUC1 MYADM MYH11 MYO1C MYOT NANOG NFIA NFIC NOL3 NSUN7 ORMDL3 PDGFA PDLIM4 PHF1 PHYHD1 PKDCC PLA2R1 PLLP PPARGC1A PRKAA2 PTPRF PXDC1 RAPGEF3 RBM5 RCAN2 RHPN2 RUNX1T1 RYR3 SCGB2A1 SCGB3A1 SELENBP1 SEMA3C SERHL2 SESTD1 SF1 SKI SLC13A2 SLC25A34 SLC27A1 SLC43A1 SLC45A4 SPSB3 SRRM2 SYNE4 SYNM TAC1 TBC1D8 TFCP2L1 TG TGFB1I1 TLE2 TMEM178A TRAPPC6A TRNP1 USP54 WDR72 WIPF3 ZDHHC11 ZMAT1 ZNF32 ZNF432 ZNF462 ZNF471 ZNF793
